Paper: PMC4309174
Gene lists read by software from the paper's tables and supplementary files (Rummagene). Names were converted to human gene symbols, whatever the organism studied; row order is not kept.

Column: fonc-04-00386.pdf-6-Unnamed_9
Genes (39): PKP1, ACAT2, UBXN7, JAG1, GPC1, DVL3, XXYLT1, PIGX, NUDT1, ULBP2, GRHL1, RFC4, SEMA3D, EHHADH, NECTIN1, KRT13, ABCC5, ZFP64, BCL11A, FBXO45, DYNC1I1, NMNAT3, DLG1, MTCL2, PLD1, MAPKBP1, SIAH2, DIPK2A, ZNF551, KRT16, SDC1, ATP11B, MREG, SLC6A8, YEATS2, KREMEN1, ACTL6A, RNF168, GJA1

Column: fonc-04-00386.pdf-7-Unnamed_7
Genes (42): ME3, KLHL2, TMEM219, UBXN7, QSOX1, FCN1, EXOC6B, WDR53, ALDH7A1, ABCC6, FHL2, DDAH1, UBR1, IGSF22, SENP5, NDE1, RNASEK, RPL35A, ZBTB20, TCTA, ARHGAP42, DCUN1D1, EIF2B5, VPS8, MED26, ABR, HCAR1, SEC22B, RPH3AL, SLC24A1, ARHGAP29, DVL3, RAE1, DPH3, CSNK2A1, ATG4D, KDM3A, PLEKHA6, ARFIP1, ACOX2, NCBP2, PAFAH2
